Paper: PMC11604551
Source: Rummagene, which extracts columns of genes from supplementary tables. Genes are given as human symbols even where the study used another organism, and not in the table's order.

Column: mmc1.docx-17-Drug-targeted_genes
Genes (7): ANGPTL3 APOB APOC3 CETP HMGCR LPL PCSK9
